Source: Rummagene, which extracts columns of genes from supplementary tables. Genes are given as human symbols even where the study used another organism, and not in the table's order.

Genes (6): CD14, CD163, CD8A, HAVCR2, IL2, LAG3
Column: 262_2024_Article_3689.nxml-Table_2-Antibody

Genes (17): ACP5, BST2, CTLA4, CTSD, CXCL13, GALM, HAVCR2, IFI35, IGFLR1, ITGAE, PRDX5, RGS2, SARDH, SIRPG, SNX9, STAT3, TOX
Column: 262_2024_3689_MOESM5_ESM.xlsx-Sheet1-supplementary_table_4_exhaustion-associated_genes

Genes (10): ADORA2A, CXCL5, G0S2, HSPA1B, IL2RA, MARCO, MT1E, MT1X, SNAI1, TARP
Column: 262_2024_3689_MOESM6_ESM.xlsx-Sheet1-Unnamed_1

Genes (72): AHRR, ARID3B, ARID4B, ARID5A, ARID5B, ARNT, ATF7, BCL6, BHLHE40, BHLHE41, BMAL2, CEBPB, CREBRF, CREBZF, CRX, CSRNP1, DBP, ELK1, ETS1, ETS2, ETV3, FOSL2, HES1, HEY1, HIF1A, HIF3A, HMGB2, IRF1, IRF3, JARID2, JUNB, KMT2C, LRRFIP2, MAFK, MXD1, NFAT5, NFIL3, NFKB2, NR1D1, NR1H3, NR6A1, OLIG1, PLSCR1, RBPJ, REL, RELA, RFX2, RFX3, RORA, RUNX2, SMAD3, SMAD9, SOX4, STAT4, STAT5B, TCF7, TCF7L2, TET2, TFAM, TMF1, TSC22D1, TSC22D3, XBP1, ZBTB10, ZBTB18, ZBTB25, ZBTB34, ZBTB43, ZBTB8A, ZNF318, ZNF395, ZNF609
Column: 262_2024_3689_MOESM7_ESM.xlsx-upregulated_TF_on_macrophages-Unnamed_1

Paper: PMC11032303
